Source: Rummagene, which extracts columns of genes from supplementary tables. Genes are given as human symbols even where the study used another organism, and not in the table's order.

Genes (22): BCL11B, ADGRG1, SLC2A1, ARX, SOX3, FOXG1, VIPR2, SATB2, AFF2, TFAP2A, DIP2B, SHH, DSCAM, AFF3, PAX6, NR2F2, SOX9, XYLT1, CTNNA2, FMR1, MEF2C, PITX2
Column: 41436_2020_Article_974.nxml--Affected_gene
Caption: extensive list of loci harboring putatively causal, noncoding SVs in patients with NDDs (Table **2**)  Examples of noncoding structural variants (SVs) putatively causal in neurodevelopmental disorders (NDDs)DGCR5lnc-NR2F1PTCHD1-ASlncLRFN5-10LINC00299RMSTMEG3SNORD116FMR1XYLT1AFF2AFF3DIP2BGPR56SHHFOXG1MEF2CSATB2SOX9SOX3DLX5/6PITX2PAX6ARXTFAP2ABCL11BSLC2A1VIPR2NR2F2DSCAMCTNNA2

Paper: PMC7790743
